Paper: PMC8972168
Source: Rummagene, which extracts columns of genes from supplementary tables. Genes are given as human symbols even where the study used another organism, and not in the table's order.

Column: DataSheet1.docx-0-Gene
Caption: Click here for additional data file
Genes (5): BRD2 PPIG SLC35A2 SLCO1A2 TPMT

Column: DataSheet1.docx-0-Gene_specific
Caption: Click here for additional data file
Genes (18): ABCB1 ABCC2 ABCG2 CYP2B6 CYP2C19 CYP2C8 CYP2C9 CYP2D6 CYP3A4 CYP3A5 GSTA1 GSTM1 GSTP1 GSTT1 NAT1 NQO1 SLC35A2 TPMT

Column: DataSheet1.docx-1-Gene_1
Caption: Click here for additional data file
Genes (22): AIRE CD14 FCGR2A FCGR2B FCGR3A HSP90B1 IL10 IL17A IL1B IL1RN IL6 LY96 MAP3K14 TIRAP TLR2 TLR4 TLR5 TLR9 TNF TNFAIP3 TNFRSF1A TRAP1
